Paper: PMC8594687
Source: Rummagene, which extracts columns of genes from supplementary tables. Genes are given as human symbols even where the study used another organism, and not in the table's order.

Column: epigenomes-05-00003.nxml--Effector
Caption: the histone-modifying enzymes that play essential role in white adipocytes browning are listed in **Table 1**  Histone modifying enzymes in white adipocyte differentiation and browningCBP and P300GCN5 and PCAFHDAC1 and HDAC2HDAC3HDAC9HDAC11SIRT1SIRT2SIRT3SIRT5SIRT6SIRT7MLL3MLL4EHMT1G9ASETDB1SUV39H1 SUV39H2EZH2NSD2>SUV420H2PRMT5PRMT6KDM1AKDM1BKDM5AKDM3AKDM3CKDM4BKDM4DKDM4AKDM7AKDM7CKDM6BKDM6A
Genes (29): SIRT2, KMT2C, SIRT5, KDM7A, KDM5A, JMJD1C, KDM4B, SIRT7, HDAC11, EHMT2, PHF2, EHMT1, SIRT6, KDM6B, NSD2, PRMT6, KDM1A, HDAC3, KDM3A, SIRT1, SIRT3, KDM4D, SETDB1, KDM1B, HDAC9, KDM4A, KDM6A, PRMT5, EZH2
